Paper: PMC12141561 (part 1 of 2)
Source: Rummagene, which extracts columns of genes from supplementary tables. Genes are given as human symbols even where the study used another organism, and not in the table's order.

Column: mmc2.xlsx-Supp_Table_1-Anonymized_ID
Genes (20): C4A NUCLEOLIN C5 C12orf57 SUPT20H BBS9 POLR3E CKLF POLR3G C9 CD82 POLR3H PLAC8 MIEN1 POLR3F TBL1XR1 C6 C3 C7 C2

Column: mmc2.xlsx-Supp_Table_4-Unnamed_0
Genes (1805): CHGA UBE3A PENK ANP32B PPP2R1A BMP6 ING4 PABPN1 ERBB3 UBE2L3 FOLH1 LRP8 PSMG2 TMEM132D NRP2 CASS4 LRRC59 CDKL2 PSIP1 PRKAR1B ZWILCH C14orf93 COPE DCTPP1 EPHA5 JAM3 RAB6A UNC5B SCGB1D1 DCN MINPP1 COL11A2 MMP1 SERTAD3 BAD SEZ6L2 RFC4 KLC1 EFNA2 OLFM2 CFB MLEC NEU1 LRRTM2 MAPK1 YJU2 ELAPOR1 PSMB2 SORD DYNLRB1 UBE2G1 TGM2 H1-2 LAT CTSC TMEM8B UPK3BL1 RPL5 EIF5A GDAP1L1 EDIL3 FLRT2 ZFP91 ST13 RPS4X SH3GL3 TMX3 EEF1B2 MTHFSD GATM RWDD4 CACNB4 EBP BIN3 GALNT13 ICAM2 DHH COL1A1 RAPGEF1 SCP2 PA2G4 NRAS AASDHPPT DEFB132 TIMM13 SEMA6B SSMEM1 PRPSAP2 MOCS3 PAM TCF4 CBLN2 FNBP1 PGD SNX8 FMOD PTCHD3 SDCBP2 TMOD1 HOMER2 CD40LG CWF19L1 HGD NFASC SPHK1 NUMB POU6F1 RAB18 TNR ACE INPP5E RGS13 FGFBP1 STMN2 DNM1L SBDS ANXA10 BMPR1A ASPN ATP2A3 DEFB135 RAB32 DAB2 SELL MBNL1 CELF2 SLITRK6 STIP1 MCAM APTX SH2D1A ALKAL2 NDRG2 HK1 AKR1C2 LONP1 ACAN PIH1D1 LMAN2L SIRAL2 TMPO PF4 THBS3 GPHN SEMA6A TCEA3 LILRB3 PLA2G4A RANGAP1 DNAJC1 PFKM EPN1 CBLN4 PGP GDI1 CLEC4D GCK CD3E MGP RBM3 PTH ECRG4 EIF2S1 OPCML IDI1 MATN3 THBS4 HPGDS NHEJ1 NIT2 CCT5 RAC1 UBASH3B ADAM23 NSFL1C TIMD4 FAHD2A STAT5A PRKCQ GALNT4 PDE5A FASLG VCP DES PRDX3 PDIA4 DCXR KIF23 ICAM5 OLA1 GFUS SPP1 COL6A3 NOTCH2 CALB1 COX5A TNFSF12 KITLG SGTA COL10A1 TFCP2L1 COL9A3 FARS2 HCLS1 PDXP DNAJC5B KTI12 MYBPC2 APOBEC3G CDH12 KRT71 MRC2 ETV4 SRRT NRCAM CLSTN1 EIF4B EMC8 PRPSAP1 CDKN2B GSTA4 ADGRE5 ZHX3 XG COX6C FAM171A1 INPP5D CEP112 KNG1 DR1 NOTCH3 ING1 ADGRL3 MDP1 PTPRJ ENTPD1 PIP4K2B BPI GAPDH B4GALT2 DBT ELFN2 PTN PSG11 LRATD2 MYBPH ANTXR2 VPS25 CPN2 STK3 LRATD1 PPIH FXYD6 EGLN2 ACP5 CTRB2 TBC1D24 NFKBIE UBE2N SEMG1 MYBPC1 NAGPA CHRD NR3C1 ADGRE2 UGDH SMOC2 TBCEL IFNA10 PSMB9 CNTNAP5 ATG4B SH3GLB2 ESRRA SCN3B NCF4 MYG1 DTX3L TBK1 RFFL KIT KL UBL3 UBE2D4 FGF8 LIMK1 DCC KHDRBS2 DDX39B SMAD2 PTPA AK1 LY9 OXSR1 POU2AF1 NFE2L1 VEGFD GLUD2 EGFLAM PIM1 ZNF696 CCL3 HSPG2 PSMG3 CDC25A SFRP4 SPI1 MMP8 TIE1 BORCS5 HAT1 LTBR DDX6 CELA2A PLS1 STK10 CCS EIF4A3 SMOC1 PGLS FANK1 CBX3 NDRG3 HEY1 HSP90AA1 APEX1 C1orf116 SNRPG ASAH2 METAP2 NEGR1 CDH23 DDX46 PRDX6 RPS6KA3 PIN1 LRRC4 SCARA5 TPM2 DLX4 B4GALT6 CD320 LILRB1 TFPI ATG7 ITGA2 AIP CYB5R3 KCTD7 THOP1 NT5C2 HPSE HECW2 TYK2 MLANA PLXNC1 RFESD TCP11 PCDH17 ROS1 ANXA1 CERT1 RP9 OSBP NECAP2 SCN2B SAMD4B AKR1A1 ADGRB2 NOSIP MAFG CCL11 CD14 ZNF276 RTCA RNF114 FETUB CCN4 VTA1 ASNS RACK1 GZMB DGKB APOM RAB24 CNPY3 C16orf54 CDK16 RPL30 MLF1 EQTN CCK TPPP2 FBLN1 VPS28 NCAN PGAM1 CLEC3B PXYLP1 MAT2A CD47 TLL1 CNGB1 MIOX IL17RD SEMA4G LYRM1 AHSG YWHAB MDGA2 H1-10 PRKCG ECHDC1 IFNAR1 AKR1C4 IFNGR1 BCL6 ST3GAL2 RHOD MNDA COL6A1 TAFA1 GIP SPOCK2 OVCA2 LCK NAPA TAF15 ALCAM IP6K1 CA6 MEIG1 F5 GDF2 MAT1A NDST1 TBC1D20 CFD TOM1L1 CTBP1 IL21 MED20 HNRNPF UBL4A AGA A4GALT PTRHD1 FHIT CLU QDPR RGS4 FGF6 CXCL11 CLIC2 HLF XXYLT1 MYOM2 PFDN4 TIPRL MYZAP NME4 HSPA1A GAS1 TAFA2 NSF SNX11 BTD ARHGAP25 PDCD6 CLEC1B TRIL PRND SEMA5B BLVRB BDNF PHOSPHO1 NCMAP COL2A1 CASQ1 PRKCZ CXCL10 CEP76 NTS FCRL1 GLDN UGT2A1 PDLIM3 RABGAP1L TLR3 UBA1 SDSL NT5E NDUFAF5 CUL3 INSIG1 ADSS1 DIAPH1 CCT8 GLB1 LRRC32 LTB4R CSF1R MAK16 PPIL1 ZFAND3 FGFR3 ROBO2 TFIP11 NAXE GPNMB NPDC1 EPS8L2 ENTREP1 CDH6 SERPINE1 ALDH1A1 FCER1A ACVR1 EVI2A PLXND1 TREML1 CDSN PPME1 PHEX CDH5 WFDC10A DMTN RAF1 H6PD ERVV-1 HMBS ISCU HNRNPD SHC1 PURA AGFG1 EIF4A2 LECT2 SUGT1 DBI SMAD4 STAMBP RAP1GDS1 PAFAH1B3 UROD LYVE1 FSTL1 SDC3 BAG1 CCDC134 FLRT1 ETFA CCDC107 SET PPIC TSN RAET1L KPNB1 TJP1 NKD2 CCN2 ACADVL TMEM52 ANXA4 ANKRD16 ANTKMT SOST LMAN2 RHOT1 NUTF2 BTG4 SIRT1 TCP1 CAMK2B CCDC126 ZAP70 PSMA5 IGSF8 INS FAM3B CAMK2A SARS2 G3BP1 PET117 HSPBP1 SELPLG DNAJC16 SURF1 EIF4E TXNDC5 DECR2 CCL28 DNAJB2 RAET1G BPGM ISOC1 FAF2 CLMP NDUFB4 SRI L1CAM COL3A1 DTX1 DNAJA4 VAV3 STX7 EPHB1 SLIT3 HS6ST2 FTCD TRUB1 USP4 SEMA5A ALDH1B1 FAM3C COX7A2L SERPINB2 MYOC PANK1 ADA IGFALS RPS25 LILRB5 CD27 GULP1 UBQLN2 CASP10 ANGPT2 NECTIN4 FRZB GCLM TBC1D13 UBLCP1 TNNT2 RAN KLK15 L3HYPDH SCO2 TCTN2 CNTN2 NFU1 SECTM1 MAGOH CFL2 ATP6V1F GGA3 GGA1 SIGLEC12 GLTPD2 PZP SLC3A1 IGBP1 LIN7C CDH4 KLK6 SOD1 ATP1B3 XRCC6 FAHD1 THY1 TIMP2 NAALADL1 NANS KDR UBE2Q1 RELB FMR1 CHP1 AMIGO2 LYPD3 UBE2C SCMH1 PCBD1 GPR135 DYNC1LI2 HES1 COL15A1 LRRC20 SH2B3 PLPP4 CHTF8 MAD2L2 DHRS3 RRAD TCN1 VIT CACNA2D3 SNCA LY6G6C LAMC2 FASN PCBP3 HEPH GABARAP G3BP2 TPI1 TLNRD1 GMEB2 PBRM1 TSR3 CDYL2 EIF3G S100A6 FKBP4 PCBP2 HHIP ADAM11 MAP2K5 IMPACT LARGE1 HPRT1 EPB41L1 CARS1 PNPT1 EWSR1 SRGAP2 CAT TOM1L2 TMPRSS11B MAPK6 PPP1R9B F11 PAWR PAK3 HMGB2 IFI16 CSRP3 EXOSC3 RBP2 IL11RA CNTNAP2 DYNLL2 EFHD2 NPL CGB3 SLCO5A1 SEMA4C RECQL BACH2 RHOA ADAMTS13 CILP UNC45A PRG2 SCO1 UMOD CBLIF ADPRS CAPN3 PLCD1 RAB23 EOLA1 CIB1 CCDC50 PPIA NMT2 PIP4K2A VPS53 HEXIM2 PCK2 PPBP IL19 B4GALT1 KCTD15 FDCSP PLXNA1 MGAT4C MEP1A PSMD9 SPN MRPL50 WDR18 RPS3 VSIG10 PRG3 EIF1AY ADH6 MICU2 KPNA6 GRN USP22 MRE11 SELE AARSD1 NUP35 ADH7 NUDCD2 BAMBI TARS1 MSLN GMPS PDLIM5 APOA1 ATIC APRT CCDC9 NPTX1 MDH1 LRRC4C ACAT1 MGAT3 AFM CPLX3 BCHE BMP4 ACADS MAGIX ARL6IP1 NDP OLFML3 RGMB TYW5 DKKL1 CHKB TPT1 UST RP2 ENOX1 VWC2 MMP10 PSMA7 CCL2 SERPINB1 LEP PTPRD PPIG TBPL1 HEXIM1 UBE2V1 MVD EPHA2 ERH IMPDH1 CCL17 AVEN IL10RA NAP1L4 MATN4 RPL26L1 RBM4 RCN3 LCT TGM4 PGRMC1 POFUT3 BAG4 CD226 PDGFA JPT1 MBD1 CILP2 ZNF483 PUDP C1QL2 BMP8B CST8 RIDA GOLM2 CNTN3 AGAP2 VEGFA IZUMO1 GET3 SLC22A16 ACVRL1 PEBP1 NFIA SUN3 TMEM132A GABARAPL1 MMP2 TRMT6 SEPTIN10 AOC2 L3MBTL2 PLIN3 CHAD USP8 GLIPR2 LZTFL1 TRDMT1 SMAP1 NACA AAMDC CST3 NMRAL1 PLEKHO2 ST8SIA1 OMG RAB37 CA4 MAP3K11 POMGNT2 GMDS BLVRA CCDC80 KERA HINT1 IDO1 LRFN1 DCTN2 ITGA5 SUB1 PRCP STARD5 DNAJB6 B3GAT1 CNTN4 INHBA DDR2 DARS1 CNTN6 FN3K DRG1 ARHGEF25 CPQ ANKRD2 ST3GAL1 EDN3 REG3A USP19 FGF7 IGF1R SPINK14 MAGOHB CYCS ASL HCN1 CRABP2 SOD2 IL27RA DAPK1 PDCD6IP CNP IGF1 ABL2 ARL8A PCDHGA10 DENND10 HRG COMP S100A9 IRAK4 RBM39 C1QTNF4 WNT3A BOC SERPINF2 RIPK1 ADGRF5 VAMP1 SH2D3C CD58 CCL21 ELK3 CHL1 HK2 CA3 USP15 NENF PCDHGC3 C1R PLAUR AGFG2 HCAR2 AMT LCP1 TATDN3 ELL2 RABL6 NOVA1 PDIA6 IL2RG OXSM FOXRED1 TTL SCCPDH ARSB PVRIG KRT6A CPNE1 RAD23B MMAB CHMP3 ASAH1 CAPN13 SAA1 CSNK2A1 CD72 PSMA6 PSG2 CHMP2A NRDC PPP3R1 MAG SMS CRK NARS1 INSR TOPBP1 CDC42 CRKL EFNA3 FLII EHMT2 CDH11 IRF3 TYRO3 NTM NAPG PLAU MACROD1 HNRNPA2B1 CTHRC1 GFPT2 FLT4 TRIAP1 ACOX1 CD93 NUB1 LTO1 APOD ACE2 SPIN1 CIRBP ARHGAP36 SIRAL1 GPD1L DARS2 ARMC3 TEK LRP4 KLK12 SPCS1 HEXB MBNL2 DSG3 UBE2S CAPNS2 LIFR INPP4A CDK2 PLD3 CCDC25 IST1 ADD2 MXRA8 CD2AP GGT5 FCRL4 ASPSCR1 ADGRD1 FAP NPTX2 IL1R2 EEF1D CSNK1G1 RAB8B LILRA4 SFTPD SLC6A14 RNPEP NETO1 FAM110A ITGB1BP2 ST6GALNAC2 RTN4IP1 VAPA PPA1 ENSA CFHR1 CPTP PCBD2 CKM TPPP3 SNRPA PRSS8 KCNAB2 TRABD2A FZD5 CA11 CCL20 LRRC4B PMM2 PRPF18 TP53 TKT PROS1 FCN2 DTYMK GABARAPL2 AP1G2 UBB EGFR BMP7 TMEM132B TBL2 SCUBE3 TFAM GALK2 NUDT2 LUM SUMF1 AHSP GRIPAP1 FZD7 FXYD2 TSG101 PLA2G12B TRMT61B PLA2G2E IGDCC4 PGLYRP3 ARID3A REXO2 TFB2M NECAB1 LRIG3 WTAP MICB STAU1 LASP1 HAPLN1 MAN2B2 RAC2 PLPBP TMEM70 S100A12 ENPP5 PRMT2 FGF12 IL17RB IGFBP7 AK5 LIMD2 DSTN HGS ADAM22 CTPS1 KREMEN1 POLR2C SOD3 PDE1A BAGE3 CASK SAMSN1 RDX GAB1 VOPP1 FCN3 CD109 TMEM154 PSME1 ATRN CELA1 WIF1 APOBEC2 HOXC11 ABHD14A DTD2 UBE2E3 COL28A1 MAPK9 IL6ST GCDH DNAI1 GZMA SUMO3 CNOT1 KLKB1 RAB1B LRTM2 B3GNT2 GALNT14 NUDT16L1 TTN THAP11 EEF1AKMT1 SMNDC1 VAV1 CST5 TCEA1 C11orf68 PNOC GCHFR NCKIPSD NLGN2 FCGRT PCK1 S100A4 SPINT1 IL3RA EPB41 PROCR GPX1 MTSS2 FOXP4 EPHB2 GSN EVA1C STAT1 HAMP RANBP1 SPON1 PRIM1 ADGRB1 TAF10 XPO5 NUDT16 NDUFA2 RETNLB VIP PDE4C AREG NLGN1 CDH1 CUZD1 BOLA3 CRTAC1 IRAG1 CYTH3 CEMIP2 VTN THG1L HDHD2 NAT14 WNK3 SPARCL1 ATE1 FAM20A RPS27A FAM241A COL23A1 DPP6 CTNNB1 PKLR FHOD1 TNRC6B HAGH CHST11 HTN1 C1orf50 RAB5B IL6 MMP7 ACHE PALMD METTL3 HEBP1 AOC3 CGB2 GRPEL1 DPYSL2 DGCR6 LINGO1 RNASEH1 RAD51C PADI4 CSTPP1 VCPIP1 MITF RAP2A CADM1 HSPE1 EIF1B MAN1A2 PRPS1 CACNB3 SEMA7A MOB1B GEMIN7 TNFRSF21 KLB SLITRK1 EIF5A2 TRA2B LRP1 SRPK1 HBEGF WWP1 ETV2 TOP1 EFNA5 COQ9 RAD51 ERP29 RRM2 UBA3 MUCL1 PLXDC2 NGF PDGFB SERPINA3 WNK1 PRSS27 UBE2V2 RPS6KA6 C1QTNF5 YBX1 TNXB AGR3 EPHA4 GHRH RPSA ROBO1 LRRC15 CYRIB SBSN SLC26A11 HNRNPA1 GBP5 SYT1 DSCAM COL5A1 CABP7 SCG5 ST8SIA6 RPS10 OLFM1 SLC25A38 CX3CL1 CHMP1B A1BG NUDCD3 MMP13 ROBO4 QSOX2 TACO1 LIPN ENPP6 SPG21 CRHBP PCDH9 ACTN1 TCEA2 ROGDI CSTB LSAMP RDH12 NRP1 VEGFC AKR1B10 RDH10 CLYBL CSMD1 PPCS DEF6 CCDC43 COXFA4L3 DPP8 BCL2L10 SPINK6 CRAT WFDC3 KARS1 RAC3 HS3ST3A1 PDAP1 GALNS CBX1 LANCL1 MTIF3 STAT3 ISLR2 ACAT2 PIK3C2A C2CD2L FUCA1 TSSC4 GRB7 PRTG CLEC4C SEMA3G VTI1B RTN4RL1 GSTK1 TPGS2 SEMA3A IBSP DPCD ADCYAP1R1 MFAP5 GIMAP7 IGSF3 HPCAL1 RBM23 GSTO1 TMEM132C PGAM2 NCOA7 METTL2B AIDA JUP IFNG TGIF2 PIN4 ALB LILRA3 QSOX1 UBE2I MERTK NEO1 AGRN PSME2 FGL2 PGPEP1 RET TTPAL SPINK8 UBE2E1 HDAC2 RPE VAMP2 SERPING1 ATP6V1C2 ULBP3 MARCKSL1 STMN4 RAD51D TOX3 LRP10 ART3 NDUFAF2 NRXN3 MASP1 CSRP2 CIMIP6 STXBP4 THBS1 LRSAM1 JPT2 FXR1 ADH1C DNAJC17 PCNA NTRK2 SLC30A3 QTRT1 FGF16 CDH13 TOMM20L HNRNPH1 NELL2 NSL1 LDLRAD3 OCRL IFNL1 CTSB UBE2R2 TNC CSNK1G2 ADAMTSL2 SHISAL2A TMED10 FN1 KCNE3 G6PD EGF CCDC69 GGCT HPD EIF4G1 CHI3L2 A4GNT BCL2 ACYP1 UBQLN4 CBL GLRX3 EIF3B GHRL IFNLR1 CD86 LRFN3 PSMC3 SMC3 TMCC3 RAB27A CD248 CYSRT1 DHRS11 PAGR1 CLCNKB AP2A2 GC CLSTN2 BPIFB1 CRH KMO SPINK9 KLHL41 THTPA ECI1 KLK14 COPS5 ACSF2 AGO3 RANBP3 HAVCR2 RABEP1 LANCL2 IL13RA1 ANTXR1 ENO2 PTGR3 AGER UBXN4 QPCTL ATXN3 RNF31 CFAP36 CLIC4 UROS DLG2 ARID3C RAD23A SRC TXNDC15 VCAM1 RBPMS2 SRGN BST1 PTPRU RPN1 GABBR2 TXNIP MAP1LC3A IDH1 MME CDON PPIE NIF3L1 MMP16 ITIH5 PTK7 NPS ANXA7 ACTN2 GUK1 MET SLIT2 IFT22 ERO1B ACYP2 DBNDD1 CSRP1 EPS15L1 CNOT9 ASB9 MTHFD2 TATDN1 MSMP PRPS2 DPH7 PDGFRL MATN2 CYTH1 MYL7 IGF2 TESC ALDH1A3 ENTPD2 PCDHGA1 DNER MGAT5 PDPK1 BCAM CP GLUL MUSK HSP90AB1 ADM MCTS1 PNP BPNT2 PARK7 COMMD9 HNRNPAB RAB3C CA10 RPS20 RAB11B RGS8 GAS6 CAND1 NAT1 CNRIP1 RPL12 IL37 C1orf162 ZFAND1 RAB17 TGFBR3 CD209 LRFN2 LOXL3 PSD CCT7 FBXO48 KYNU TNNI2 SNX7 SNX15 BPNT1 VASN GNS ATP6V1C1 DNM2 LCN10 UNC5C ACOT13 SAG C1QTNF3 SUMO2 DNAJC19 TCEAL5 NDUFS4 MITD1 HNRNPA0 ANGPTL1 CDH8 SNCG RTP4 CHMP4A PDGFRA ADAMTS1 ALDH2 TNFRSF14 EPOR BRICD5 F2 CIAO1 YY1 PPP1CC SYT6 C3 GMPR2 GLO1 NMRK2 SYAP1 FAM234B HID1 METTL26 UBAC1 NECTIN1 FDX2 PTGFRN STX17 PHPT1 MANSC4 DNAJB8 COLEC12 CAPN2 NFE2L2 CDH7 HDGF HSPB3 KCNG4 PTGES3 GATAD1 NPTXR CCL1 THSD1 ATF6 STARD10 JMJD6 PDYN NRG3 UBE2Z GLP1R SCARF2 PURB PPP3R2 KLK8 SLITRK5 YARS1 FGR IL36RN CHST15 BTC DDI2 PDCD5 ADH1A CCNYL1 CXorf38 MUSTN1 GNG11 DNAJB1 CPB2 LACTB2 HS6ST3 NTNG1 IL18 RNF149 EMILIN3 FABP9 RYK METAP1 IL1RAP RPS6KB1 USP14 KPNA5 KIRREL1 PPM1L SMN1 CDH20 SNX27 MPG ALDOA SH3GL2 PHGDH FAM171B TCP11L1 EDA MPST CLEC1A EEF1A1 PTPN11 YBX2 SHMT1 BTLA POLR2M TMEM221 FGFR1 CHAC2 AKR1B1 PTPRR PSMD11 C1GALT1C1 CD247 FEV AGO2 SEMA6D GDI2 AMIGO1 RNF25 MYL6B CD55 SERPINE2 NOTCH1 NSDHL FOXM1 DNAJB4 MAP2K3 GAGE2B HTR7 AP2B1 ACBD6 FCGBP NFKB1 NTRK3 NAA50 LTBP4 RAB31 TES CASTOR1 MEGF10 PCNP EIF3J TBC1D5 KIRREL2 ERAP2 PRDX1 OTOR RAB5A NID2 LY75 HOMER1 DDR1 ENG RAB3D IGF2R PLXNB2 S100A10 HBG2 RWDD1 PLEKHF2 UBE2K MAP1LC3B ATF5 RILP COL9A1 YAP1 OSBPL1A GZMK PRKCI NQO2 TNFSF13B OMD CA1 HSD17B10 PLTP MYL11 LSM4 CAPZB VSTM1 NPTN IL17RE UTS2 NAGLU AZU1 KDSR PXDN CAMK2D CAPN9

Column: mmc2.xlsx-Supp_Table_5-Cluster_1
Genes (201): TTPAL MYL11 PHPT1 CAT UGT2A1 MUSTN1 CAND1 QDPR PIP4K2B TNNT2 PPBP NID2 HS6ST2 MSMP MYBPH RRAD PRDX6 TATDN1 TRABD2A CNRIP1 AKR1C4 NAXE TNNI2 CTRB2 RAN ASL UROD MNDA FAHD2A BLVRA CHGA S100A6 SNCA DPCD GFUS DHRS11 GABARAPL1 ATF5 ALDH2 AKR1B1 MAP1LC3A GLO1 ERP29 PPP3R1 PDLIM3 TTN CSRP3 GABARAP GLUL TXNDC5 ATXN3 S100A9 MMP1 NUTF2 APOBEC2 USP14 PRPSAP1 ADAMTS1 PFKM CGB2 TREML1 AKR1A1 S100A12 DCXR RPS27A ACYP1 HBG2 MMP8 FOLH1 UBE2V1 HBEGF PSMB2 ALDOA CFL2 LANCL2 ACTN2 SORD TBCEL AGO2 ST13 THG1L KRT71 PADI4 MAT1A SPI1 JMJD6 HMBS ANXA1 MYBPC2 SDCBP2 PEBP1 PCDHGA1 MYL6B LANCL1 MAP1LC3B LOXL3 MCTS1 CCL28 PDYN PSIP1 CTSB CTSC NANS CSTB LRRC20 HDGF CDSN SERPINB1 DNAJC17 PKLR APOD PPME1 SYT6 UBB PENK HPRT1 STARD10 CACNB3 PF4 DNAJA4 ADPRS MYOM2 ADSS1 PDCD5 ARHGAP36 CCL17 PRKCG BDNF USP15 NUDCD2 TMX3 HMGB2 CSNK2A1 S100A4 DDI2 TGM2 CCL11 PCBD2 GUK1 STK3 MDH1 GDI1 KLHL41 THBS1 CDK2 ACYP2 PA2G4 PFDN4 ADH1C PRPS1 TMOD1 CELA2A BPI SAA1 PTPA CA3 WNK3 CLIC2 SEMA3A LEP PCBD1 FN1 PRPS2 NDUFS4 ALDH1A3 UROS PDGFA GCLM MMP7 PDGFB FTCD MYBPC1 MPST RAD23A PPP2R1A SH3GLB2 ADH1A STK10 BPGM VAV3 PZP GGCT CLCNKB EOLA1 CCL2 PSMD9 SNX15 GCHFR PRDX1 GDI2 CA1 HEBP1 AK1 RIDA DSG3 ALDH1A1 BLVRB CAPN3 CKM UBAC1 RAD23B

Column: mmc2.xlsx-Supp_Table_5-Cluster_2
Genes (248): NUDT2 POLR2M SCP2 KARS1 CSRP1 C2CD2L INPP4A FAF2 PBRM1 SRC GCDH ACSF2 PNPT1 DLX4 ANKRD16 VTI1B CYTH3 NCOA7 GRIPAP1 STAT1 TSG101 VCPIP1 IRAG1 ACTN1 DDX6 DYNC1LI2 TFB2M NARS1 AGAP2 RPN1 EIF1B WWP1 PCNA SAMD4B UBXN4 OXSM CLEC1B DYNLRB1 ABL2 SMAP1 CIRBP PVRIG DTX3L MTSS2 RTN4IP1 VAPA NDUFAF2 TFAM FOXP4 CNOT1 TBL2 ATP6V1C2 ACOT13 SH3GL3 YY1 ARL8A PAGR1 CAMK2D YARS1 APOBEC3G KLC1 RAB3D TPT1 EEF1A1 UBQLN2 RAB3C SHC1 SIRAL1 CXorf38 RBPMS2 STX7 CBL VAV1 MBNL1 CDK16 IFI16 EEF1D NFKB1 HSPE1 AGFG2 MITF GHRL TARS1 RAB24 EIF4G1 MTIF3 ADD2 SAMSN1 SUGT1 PRKCQ TRUB1 TBC1D5 TESC NCKIPSD CNOT9 NFE2L1 GGA3 PDIA6 SNX27 MAP2K5 ACAT1 USP22 DRG1 OSBP HOMER2 SPG21 DLG2 TCF4 HCLS1 HSD17B10 SH3GL2 GATM RAP1GDS1 RHOA CPNE1 IRAK4 TACO1 SYAP1 NFU1 QTRT1 HSP90AB1 TBC1D20 CSNK1G2 ATP6V1C1 COL23A1 RPS4X NUDT16L1 C1orf116 PAWR EPS15L1 UBE2Q1 LIMD2 MMAB DAB2 COMMD9 PTGR3 CD2AP STAT3 POU2AF1 RBP2 EIF3G CCDC50 MITD1 DNAJC1 EGF UBASH3B NHEJ1 VPS53 NMT2 SCO2 PPP1CC CLIC4 PPIA AMT FOXM1 AGFG1 HOMER1 MBNL2 SH2D1A ARID3C SNX11 CHMP3 CASS4 CAMK2A ARHGAP25 UNC45A METAP1 DECR2 USP19 PDPK1 CSNK1G1 AIP G3BP2 FCRL4 CD40LG DBT RAF1 PPP1R9B PIH1D1 TYK2 CRAT PLD3 GLB1 NME4 BOLA3 PGRMC1 GMEB2 LTB4R PDE5A LCK PDIA4 UBLCP1 ISOC1 USP4 SSMEM1 NT5C2 NMRAL1 TFCP2L1 C11orf68 TBC1D13 RTP4 AP1G2 SPHK1 MTHFSD RAB11B KTI12 SHMT1 HNRNPA0 RHOT1 NUB1 CERT1 EIF3B RAB6A RNASEH1 IDH1 PMM2 HEY1 RNF31 LRSAM1 DARS2 TRA2B RPS25 HAVCR2 RAB32 FGF8 ARL6IP1 RBM4 KCNAB2 FHOD1 TAF15 RAB31 NDUFA2 PDAP1 FEV SRPK1 ACADVL KHDRBS2 SRGN MICU2 ACOX1 COX5A INPP5D HEXIM1 GSTK1 RPS3 LRRC59 YJU2 SAG

Column: mmc2.xlsx-Supp_Table_5-Cluster_3
Genes (550): YAP1 IGDCC4 LTO1 ANTXR2 FLRT2 FXYD6 IGF2 VASN ADGRE5 MXRA8 PANK1 FCN3 IFT22 ACVRL1 MET TMEM70 HID1 COXFA4L3 RGS13 SHISAL2A KL VWC2 SERPINF2 SIGLEC12 HEPH EEF1AKMT1 CRTAC1 PLTP CD93 OLFM2 FABP9 PTH CASP10 TNFSF12 KCTD7 GLDN CFD VIT LINGO1 NAGLU ELL2 TNXB NIF3L1 PSMG2 SEMG1 PRG3 BMP4 FGFR1 MACROD1 ECRG4 NFKBIE IL11RA EHMT2 RAD51C TAF10 NUP35 DDR1 LIMK1 LRFN1 TPPP2 PPP3R2 NEO1 LYPD3 CDH11 ENOX1 MRC2 TMEM221 KCNG4 THTPA WIF1 COL6A3 TLL1 SFRP4 SPINK14 BTLA SPINK9 UTS2 LIN7C LRATD1 ACE RETNLB NAT14 CFB PRMT2 SEMA6A BMP7 PTPRU CLEC4C PARK7 SEPTIN10 NPS PTGES3 VEGFD SNX7 LSM4 VSIG10 NRDC CHL1 MYL7 BAGE3 SLC3A1 CD14 HPGDS TIMP2 CAPZB COPE PLA2G2E NTRK2 ETV2 TOPBP1 SCCPDH IL37 EDN3 ADM CNTN4 BAMBI WFDC10A PRG2 PAK3 B4GALT6 CSTPP1 CAPNS2 NSDHL GSN GPD1L DEFB135 EPHB1 CABP7 H6PD THBS3 NEGR1 ASPN PSMB9 IL17RE TXNIP SCN2B FAM3B C3 TCP11 ATG7 COL28A1 OLFML3 ETFA GAS1 MGAT4C IL13RA1 PLXNB2 CP BCAM SH2B3 EGFLAM GNG11 NTS GPR135 POU6F1 FLT4 CA11 LARGE1 TOM1L2 ADGRL3 ESRRA GLTPD2 SLC30A3 EBP ROBO4 ADA CTNNB1 FCGBP UBL3 CDKN2B RAPGEF1 TEK BMP6 FDX2 CHRD CD27 OTOR FBLN1 STXBP4 NRP1 GALK2 CNTNAP5 SH2D3C PRSS27 SPIN1 FOLH1 TRMT61B NT5E TOMM20L CLMP BCL2L10 CHTF8 CD209 TRMT6 QSOX1 EPS8L2 NOTCH3 ATF6 MASP1 CIMIP6 FARS2 RPS10 ATG4B FSTL1 CLU APOM PLA2G12B SMOC2 RTN4RL1 SLIT2 PTCHD3 ASAH2 PCDHGA10 SPINK6 IL21 ZHX3 RAET1G CEP76 PRSS8 HHIP NKD2 ANTKMT FGL2 CRABP2 CHST11 PET117 CSF1R SOD3 FAM171B MDGA2 RFC4 C1orf50 NOTCH1 BTD AHSP PXYLP1 ZNF483 LYVE1 ANXA10 TCN1 ROBO2 COL5A1 MYZAP HSPB3 EFNA3 ING4 TCTN2 NFASC KLK14 CFHR1 SPON1 CAPN9 CBLN2 TPM2 IFNAR1 IGF2R MLANA SEMA5B SCG5 KCNE3 TNFRSF14 FAM171A1 HLF PRTG PROCR COL15A1 ALCAM GRB7 CASQ1 RGS8 SPN TBC1D24 DKKL1 ACADS MCAM COMP PPIC SET KCTD15 APOA1 SUMF1 RFFL NDRG2 KRT6A ADAMTSL2 NPDC1 PDGFRL PTPRJ NAGPA ATRN RNF149 MUSK DDX46 NSL1 RGS4 ELFN2 TMCC3 CST3 ST8SIA1 IL10RA AOC3 NDUFAF5 VPS28 MME COL9A3 DNAI1 CILP2 THSD1 PLAUR MAN2B2 IL1R2 ANP32B NMRK2 IL36RN RDH10 RAD51 A4GALT GLUD2 CLEC3B AGA CDH5 LRIG3 DCTN2 SIRT1 SDC3 AKR1C2 SERTAD3 RAET1L CA6 SPARCL1 ZWILCH EDA ZAP70 KLK12 PLPP4 TIMM13 INSR PTK7 BTG4 FZD7 CLEC1A SCARA5 RGMB CYB5R3 GPNMB KLK6 KDR ADGRD1 AMIGO1 SERPINB2 MAK16 ST6GALNAC2 CACNA2D3 CRHBP MGAT5 GBP5 SCMH1 PROS1 MANSC4 A1BG TIE1 SLC25A38 PLXDC2 TSR3 NAALADL1 CEP112 IL1RAP MMP10 BPIFB1 CST5 KMO GSTA4 DPP8 RELB KDSR TPGS2 SECTM1 ATP2A3 SBSN NAT1 APTX AARSD1 LRTM2 FANK1 MOCS3 PIK3C2A WDR18 BMP8B KREMEN1 TMEM132C DES STAT5A CBLN4 CASTOR1 MGP FAM241A ADAM23 DCC GLIPR2 RAB17 LRP10 GABBR2 CHST15 NTRK3 HES1 ART3 MAT2A HCN1 HPD SCGB1D1 SOD2 RET PSG2 TYRO3 HTN1 PXDN THAP11 KIRREL1 PSG11 MAPK9 PPIG KITLG CD55 FCN2 C1QTNF5 NECTIN1 CX3CL1 MAN1A2 TOM1L1 MED20 CLSTN2 CPB2 SEMA4C CHI3L2 TJP1 TFIP11 PRND ADAM11 CLEC4D TGFBR3 ANGPTL1 TMEM154 TRIL ICAM5 CCDC126 XG NDUFB4 ITGA5 ALDH1B1 FXYD2 GGT5 NECAB1 HRG UBE2R2 SCARF2 GDF2 VTN CNTN3 SLITRK1 CA4 HEXB MAD2L2 TPPP3 NRP2 CDYL2 QSOX2 C1QTNF3 LTBR QPCTL PRCP KNG1 KIT POFUT3 L1CAM CCL1 JUP EDIL3 GCK PCDH9 CST8 SYT1 TNC LMAN2 PLXND1 MAP3K11 KERA TIMD4 TRIAP1 ZNF276 CDH8 FBXO48 CD109 GHRH AKR1B10 MLF1 IGFBP7 THBS4 MIOX TGM4 LRP1 UPK3BL1 CCL21 PALMD FOXRED1 OCRL HK1 BCL6 ALB NRXN3 CPN2 CDH23 CDH1 ROS1 GAS6 UMOD ASNS MYOC FRZB NENF HAT1 C1QL2 TGIF2 C1orf162 DEFB132 C1R EFNA2 GULP1 SLC26A11 RPSA LCN10 LILRB1 DNM1L RIPK1 FMR1 IGSF8 FAM110A PCK1 ENO2 IL6ST GDAP1L1 NRG3 AHSG HOXC11 GLP1R ADAMTS13 AFM CAPN13 EQTN CCDC25 GAGE2B
